Paper: PMC11671929
Source: Rummagene, which extracts columns of genes from supplementary tables. Genes are given as human symbols even where the study used another organism, and not in the table's order.

Column: bmjqs-34-1-s001.pdf-7-Unnamed_0
Genes (8): RPS25, RPS20, RPS21, RPS19, RPS26, RPS23, RPS24, RPS27
